Paper: PMC8761283
Source: Rummagene, which extracts columns of genes from supplementary tables. Genes are given as human symbols even where the study used another organism, and not in the table's order.

Column: 12885_2022_9178_MOESM6_ESM.xlsx-A-Table_S5A_Expression_for_the_luciferase_reporter_assay-tested_genes_in_human_tissues; 12885_2022_9178_MOESM6_ESM.xlsx-B-Table_S5B_Expression_of_core_promoter_mutated_genes_in_luciferase_reporter_assay
Caption: expression information for the core promoter mutation-affected genes in normal and bladder cancer (Table **S5**)  Additional file 6: Table S5. A. Expression for the luciferase reporter assay-tested genes in human tissues. B. Expression of core promoter mutated genes in luciferase reporter assay
Genes (10): LCE4A, SLC9A1, TERT, PRKAR2B, SLC24A4, CDA, CLCNKB, KRTAP4-11, CDKN2D, MRPL21

Column: 12885_2022_9178_MOESM2_ESM.xlsx-A-Table_S1A_List_of_somatic_non-repetitive_core_promoter_mutations
Caption: of 69 distinct mutations in 61 core promoters of 62 genes (Table 1A, Table **S1**)  Additional file 2: Table S1. A. List of somatic non-repetitive core promoter mutations. B. List of germline non-repetitive core promoter mutations
Genes (46): TERT, PDHX, MICU2, GRWD1, CFAP251, ELP3, MRPL21, SRSF12, OR7A10, DAD1, TPTE, ZNF778, C1orf216, LEPROTL1, METTL6, PER3, ONECUT1, SLC24A4, NRSN1, AKR7L, PDSS1, USP17L10, HOPX, LMNTD1, ATXN7, RAD17, LARP4, AGAP1, LCE4A, FBXL14, DNAJC4, PDIA6, CLCNKB, KRTAP4-11, CDA, ZCCHC3, CDKN2D, SLC9A1, SVOPL, CFD, OR5F1, PRKAR2B, ADGRE2, ZNF175, MLNR, MRPL36

Column: 12885_2022_9178_MOESM2_ESM.xlsx-B-Table_S1B_List_of_germline_non-repetitive_core_promoter_mutations
Genes (13): STEAP1B, POTEE, NXN, NAB1, EDEM1, GAB2, ANXA2, NPFFR1, RPS3, PRSS3, TP53, SMUG1, POTEG

Column: 12885_2022_9178_MOESM5_ESM.xlsx-Sheet1-Table_S4_Core_promoter_mutated_genes_with_altered_gene_expression
Caption: were significantly different including 1 increased and 3 decreased expressions (Fig. 2A-D and Table **S4**)  Additional file 5: Table S4. Core promoter mutated genes with altered gene expression
Genes (11): SMUG1, SVOPL, TERT, AKR7L, ADGRE2, PDSS1, METTL6, MRPL36, PDIA6, TPTE, CFAP251

Column: 12885_2022_9178_MOESM5_ESM.xlsx-Sheet1-Unnamed_4
Caption: were significantly different including 1 increased and 3 decreased expressions (Fig. 2A-D and Table **S4**)  Additional file 5: Table S4. Core promoter mutated genes with altered gene expression
Genes (10): SRSF12, GAB2, NXN, PER3, DLG2, PRKAR2B, PDE10A, SLC24A4, CFD, PRRX1

Column: 12885_2022_9178_MOESM3_ESM.xlsx-C-Table_S2C_List_of_germline_core_promoter_mutations_in_simple_repetitive_sequences; 12885_2022_9178_MOESM3_ESM.xlsx-D-Unnamed_5
Caption: mutations in 61 core promoters of 62 genes (Table 1A, Table S1A and Table **S2**)  Additional file 3: Table S2. A. List of somatic core promoter mutations in simple repetitive sequences. B. Type of somatic core promoter mutations in simple repetitive sequences. C. List of germline core promoter mutations in simple repetitive sequences. D. Type of germline core promoter mutations in simple repetitive sequences
Genes (5): SLC6A9, PDE10A, GLS, PDGFB, TP53
